Source: Rummagene, which extracts columns of genes from supplementary tables. Genes are given as human symbols even where the study used another organism, and not in the table's order.

Genes (7): GRIN2C, GRIN1, GRIN2A, GRIN3B, GRIN3A, GRIN2B, GRIN2D
Column: biomolecules-10-01051.nxml--NMDAR_Subunit
Caption: renal pelvis [56] and kidney [45,50,57,58], as detailed in a very recent review [23]. **Table 1**  Synopsis of the expression of various subunits of the NMDAR in different regions of the kidney. HK-2, human proximal tubular cells; OKs, opossum kidney cells; MDCKs, Madin-Darby canine kidney cells; IMCDs, inner medullary collecting duct cells; LLC-PK1, pig kidney epithelial cellsGluN1GluN2AGluN2BGluN2CGluN2DGluN3AGluN3B

Paper: PMC7407907
